Paper: PMC11831486 (part 1 of 2)
Gene lists read by software from the paper's tables and supplementary files (Rummagene). Names were converted to human gene symbols, whatever the organism studied; row order is not kept.

Column: ADVS-12-2410142-s002.xlsx-Phosphosite_analysis_B_vs_G-Gene_name; ADVS-12-2410142-s002.xlsx-Phosphosite_analysis_B_vs_N-Gene_name; ADVS-12-2410142-s002.xlsx-Phosphosite_analysis_G_vs_N-Gene_name
Genes (2287): MYO5A, CCDC9, GNB1, BLTP2, GRIPAP1, MTA1, LARP4, SGIP1, TACC2, DNAJB6, SLC1A2, BUD13, MISP, MICALL1, PNKP, BAD, ENTREP1, ZC3H13, DTD1, MAST1, FSCN1, MAP1B, IQSEC3, MYL6, SNIP1, STARD13, GPRIN3, SDF4, SV2B, KCNN3, MED13L, SEPTIN2, TGOLN2, CSPP1, ABI2, SMAP2, SERPINA10, GIGYF2, CARTPT, MPHOSPH6, LURAP1, GOLGA4, PNPLA2, SNTA1, SH3BP4, SUGT1, PPM1B, BRD4, NSUN2, PGLS, NFIB, TOP2A, ZNF768, TTBK2, DOCK7, CDH6, PPP1R3G, PRPH, NOP58, TRIM9, XPC, PRKACB, CLIC4, NUP35, CLVS1, GLCCI1, GNL1, PACSIN3, UTP18, TP53BP2, ADD2, H4C1, MAP4K4, CCDC9B, SKIC2, ERC1, ATAT1, RB1CC1, CD274, MAGOHB, PARVA, NEXN, TMX1, NFKB1, NFATC2IP, PI4K2A, ARHGAP32, PPP1R12A, RAB1B, HACD3, SEC22B, SPHK2, TNRC6B, PCDH7, MACF1, GNG10, SLC7A14, PTGES3, SPATA2, ATP1A1, OTUD5, RABGAP1, SHANK2, KANK3, CARHSP1, LEMD3, API5, WIZ, ITGB4, TMX4, MAX, SMC3, CLASP2, DENND5A, STK3, PTPN12, SNRNP200, AKT3, TAF3, CHD3, ATP2A2, RAF1, DPF2, FAM184A, SOX2, ERBB3, RBL2, CADPS, MAST2, CTNND2, TMEM40, KCNA2, CENPA, RBM14, ZFYVE19, PKN2, TOMM22, UBAP1, USP8, THOC1, UBR1, ATAD2B, KDM2A, RPS6, EML4, WDR77, PER2, FGA, PRKCD, CNOT3, CRTC2, ARHGEF6, TMEM87A, LIPE, CCDC25, CAP2, PGK1, HECW2, SLC38A1, PPL, ARL6IP4, CAP1, SNX4, PCNP, S100A11, TAF12, SYN2, GNAO1, PCSK9, PRRT2, PDCD6IP, LIMCH1, PFKP, CYBA, MYEF2, ITSN1, SLC4A8, KPNA2, UBR4, CEP250, SCRIB, ARHGEF10, SEC31A, TANC2, PGM2, VIRMA, HDAC1, LARP1B, ELAVL1, TNRC18, MYCBP2, TMEM121, GABBR2, PRKD1, SIK2, NCOA5, CFAP410, CALM1, EEF2K, TOM1L2, SNX2, EIF4B, RRAS2, TMEM11, PCBP2, GAB2, CHPF2, CRYBG3, HIC1, DLG4, MAP1A, APOL1, ATF7IP, CAPN2, PEX5L, DMWD, HNRNPC, NUP210, C19orf33, EPB41L1, TUFM, HNRNPUL1, MBP, SPICE1, ARHGEF1, HECW1, TSLIG2, PANK2, SRSF2, SPTAN1, LRPAP1, INCENP, CENPI, MYO9A, KCTD8, LIN7A, REEP1, SH3BP1, RAVER1, ZKSCAN1, FXYD3, ATF7, COG5, DBNL, NECAB2, CNKSR1, RMDN3, FRY, SRSF6, METTL3, KHDRBS1, RING1, CDKL5, SLC4A4, RANBP1, CUL3, DENND5B, EPB41L5, KDM1B, FAM171A2, ATF2, DHCR7, JPH2, RBM25, MPRIP, EIF5B, VIM, LEO1, BASP1, TSC2, NMT2, PHC3, TALDO1, CDS2, GAPDH, DMXL2, HSPA4L, FAM53C, ARHGAP5, ENO2, HSP90AA1, PKN1, ATP8A2, SEMA4B, SLK, SRGAP3, AGFG1, SLC6A17, WDR24, ASRGL1, SLC6A7, CACNA1B, FYN, LCP1, SRSF9, ELF1, PHF2, EPB41, HTT, AKAP12, SMN1, DDX3X, MECP2, UBTF, RIMS1, FILIP1L, CHGB, ASXL2, HSPB6, HID1, NFIC, YWHAE, MRTFA, DSP, SMARCC1, PPFIA1, ZMYND8, SLC46A1, SYNM, PPAN, EPPK1, RAB6D, KCNAB2, SEC16A, HSPA12B, LATS1, STK32C, PRKDC, CALD1, ESF1, NSRP1, GPN1, DDB2, MTCL3, TEX2, DYNC1I1, IRS2, HNRNPL, MTSS2, ABL1, FRS2, DLGAP4, C2CD4C, H1-10, KIAA1217, GRAMD1B, CLIP1, TUBA8, SYAP1, PDZD8, PDHA1, KMT2A, AMER2, ADAM9, ATP5F1A, ZNF609, TAGLN3, EBAG9, RREB1, YES1, MAP2K6, PRPSAP2, EIF3H, PPP1R12C, BAIAP2L1, BRSK2, ATXN2, YEATS2, NSFL1C, ZNF532, PTPN3, PFKFB2, PNISR, SNCG, PHF3, ADCY6, SOWAHC, CALM3, UNC5B, HPRT1, PALS2, PHLDB1, CTNNBL1, POLR1F, PCYT2, SHROOM1, NHSL1, PPFIBP1, SACK1H, CLDN5, USP39, PCBP1, SAMD1, GAB1, MED12, GIGYF1, HYOU1, NACA2, RUFY1, HNRNPA3, DYRK1A, CACNB2, HABP4, SFSWAP, BCAS1, RGCC, GNG3, UBL7, DEK, PALLD, CFL1, DAAM2, CAMSAP1, C17orf75, TNS3, GNG2, ERGIC3, ATRX, SERINC1, PELP1, RANBP10, DOCK9, TCP1, JAKMIP3, ZNRF2, CA2, CCT8, KMT2C, BAZ1B, SALL2, ARF3, MAPK8IP2, HYCC2, HSP90B1, GPRC5C, BRI3BP, APBB2, KTN1, FKBP15, DNMT1, GATAD2A, CLMB, AARSD1, TNRC6C, PLCB3, ARHGEF25, YWHAZ, HSPA4, SEMA4D, PPP1R13L, XRCC6, GPATCH8, CDCA5, HDGF, BCKDHA, PTTG1, CAMKK2, EIF4G2, SNAP25, RBM6, PRPF40B, GMIP, RB1, GAS7, ANK3, RAP1B, CD33, M6PR, GRAP2, PPP1R2, SLIRP, MAF1, MAD1L1, SH3GLB2, TOP1, SLC23A2, ATP11B, KCNH7, STUB1, ACTL6A, PLEKHF1, MPHOSPH8, WWC1, MTMR6, TMEM132A, ZNF148, MBOAT2, PALS1, PCF11, ANKRD54, TMEM163, DBN1, LIG1, CNOT2, ATP2B1, RBM27, TRIM28, NDRG3, THY1, MARS1, MOBP, TPPP, EEF1AKMT1, MYH10, ZNF318, TNC, AAGAB, PMM1, NUP214, KRT14, SPRY2, DES, ATG4B, CHD7, SVIL, OSBPL5, GPRC5B, DMTN, PAK2, MBD2, EAF1, PITPNM3, MSN, HARS2, STAMBPL1, MADD, DLG2, TNS1, RAPH1, CAPZA2, SIN3A, DOC2B, ARFGEF1, NAA10, MLH1, HEPACAM, SYT3, IGF2R, METTL1, BNIP3, YWHAB, RASD1, VCL, ERMN, LSR, NMI, RAB7A, AP3B2, NPM1, SNX15, ZBTB7A, RHOG, CCDC177, SEC62, DPYSL2, PAGR1, LTBP1, SLC15A2, TMEM87B, SLC12A2, ANXA1, RTN3, SRPK1, SLC38A10, PNN, RASA3, RBM26, AAK1, CBR3, CD44, GOLGA5, MAP3K7, CHTOP, ANKS1A, CXorf38, SPTBN1, KCNH2, ERBIN, SRRM2, INF2, ATL3, DENND4C, APOE, SSR3, HNRNPH3, PPFIA4, ASH2L, PCDHGC3, OSBPL3, DENR, KCNB1, STX12, JUND, PCYT1B, TAOK2, PDZD2, SCAF1, APP, HNRNPA1, SH3PXD2A, CLCC1, C2CD2L, ZC3HAV1, SHROOM2, RIC8A, FHOD1, GTF3C2, BNIP2, GDI2, KIF13B, MAPK1, PCM1, CTNNA3, ACTG1, HECTD4, SLC8A2, BCL3, PPP6R3, ZNF185, PRPSAP1, SPECC1L, CGNL1, NSL1, GPS1, PIP4P1, ARID1A, FASN, ACTR3B, HMGN1, STX6, UBAP2L, ISCU, COLGALT1, RBMX2, FAM131B, SLC12A4, SNTB1, MAPK8IP3, SUGP2, KRT19, N4BP1, EPS8L1, PSMD2, NEDD4L, AP1S1, EML3, CCZ1, FAM120C, RPS3A, HSPA5, EIF3B, BET1L, RPL3, WASF2, SYNPO, SMC4, ITPRID2, CCS, ATG16L2, SCFD1, MTMR10, TRRAP, SIK3, DSG2, CAD, PALM, GP1BA, SF3B1, RBM15, STX1A, CANX, CDK11A, SRSF1, BET1, NUP62, NOP2, RAB5C, LAYN, HNRNPA2B1, BRD7, BAHD1, ZNF233, HLA-DRB1, SPATA18, TFE3, KIF1B, NFIL3, SPAG1, GBF1, CLTC, IL1RAP, SORT1, JPH1, PHLDB2, TECR, SLC1A4, CDC42BPA, CTDP1, P4HB, STX7, NUP58, FEZ1, RBMXL1, DST, ZNF579, SPATA6, GRID1, PTGDR2, DCAF5, OTUD7A, ADAR, PGBD5, PACSIN1, RCHY1, GRAMD1A, TUBB6, PGRMC2, LSP1, TFPT, SLC4A7, POMT2, CAMSAP2, PML, CTBP1, TPD52L2, LMTK3, RPS6KA1, ARHGAP12, ARF1, THOC2, DNAJC5, MAPRE2, MYH11, CYBRD1, DNM1L, SLC39A6, BAIAP2, DBI, MTUS1, MED1, RAB8A, GBE1, EFHD2, CALM2, EIF2S2, CAAP1, TRAPPC14, NTM, KIAA0319L, TRIM56, DDX51, SLC25A46, F11R, SNX27, ATXN2L, CLINT1, CCNY, DLGAP1, FGF12, JCAD, PAK4, NF2, AMPD2, HNRNPH2, LIN52, VDAC1, ANXA6, DOCK5, POTEF, TJP2, SEPTIN4, TESPA1, RHBDF1, PGRMC1, TUBA1C, LRFN4, TCF20, ZC3H4, GNG7, TRA2A, HBB, ZDHHC5, DBR1, PHIP, COPS5, SACK1E, HSPD1, TBC1D5, CAPG, FXYD1, MYH9, BCL9, DPYSL5, SLC4A10, CCDC137, MORC2, AKAP8, CLN3, LAMA2, ADAM17, PHPT1, LARP6, RPL15, DNAJC9, MDH1, IQGAP1, DDI2, FLI1, STARD10, SQSTM1, LMNB1, ZHX2, VPS50, TMEM109, PABIR1, PKP3, MINK1, SRPRA, PHF11, CEP170, CCNL1, TEAD3, LRRC47, RETREG2, ACTN1, ARHGAP44, ASIC4, CLASRP, CDK12, ARFGEF2, RPS8, PPM1A, SUPT5H, STIP1, EPN2, PRPF6, CLEC2L, DMXL1, PRP4K, SPP1, ZNF316, CDK18, SCAF11, SLC35F6, ANKZF1, MTPN, GPM6A, CD2AP, GJA1, CHLSN, SHISA9, PID1, SAMHD1, ARHGEF5, SLC38A3, RBBP5, ATP6V1B2, PEA15, MTDH, SCG2, PSMF1, AQP1, TEP1, CYFIP1, TBC1D4, RBM15B, MARK2, KLC2, NEK4, ARHGAP29, NEFM, NUAK1, DAB2, DMAP1, PTMA, STAT1, DSTN, SLC16A1, LAMTOR1, SYT7, PLCH2, G3BP1, CCDC136, CCNH, RASIP1, JMY, TMEM230, HOMER3, MAP1S, COPB2, MICAL1, SEPTIN9, BEND5, C5AR1, RERE, USP7, PACS2, RTN1, RAB6A, HMGB2, ATXN10, GATAD2B, SMS, CDC23, PALM3, BPIFB1, DOC2A, LGALS1, PARN, MPDZ, ARHGAP31, INA, SNTB2, KAT8, EIF2A, KCNQ2, CDC42EP4, NPDC1, RPS6KA3, SEC61B, PHYHIPL, ALAD, UPF2, RELCH, TUBA1B, PIAS1, TRIP11, PIKFYVE, RSL1D1, PLPPR4, STAC2, SLC25A4, IPO5, SEPTIN5, ABL2, SLC24A2, SH2B2, LMTK2, SHROOM4, CHMP2B, CUX1, DLG5, MARCKSL1, TMCC1, NDUFB5, SPARCL1, PHACTR4, OSBPL11, ALS2, MRTFB, TAB2, DHX29, APEH, TP53BP1, TMEM201, SELENOP, CASC3, S1PR3, PDCD5, MYOF, TLN2, SOX6, PKP2, SH3BP2, CFL2, MAP3K8, SSH1, NAF1, MEF2C, SYN1, SPN, TBC1D25, MARK3, RBM17, PRKCB, EIF2B5, BCR, PPP3CB, RBM33, DDX46, PSMA5, SV2A, PLEKHO2, GSN, RGS6, PAXBP1, GLCE, PKP4, LMNB2, YBX1, RBMX, KCTD12, PPIP5K1, PARP4, HSPH1, ZNF638, FAM171B, SYNJ1, STX16, PATJ, GNB2, RGL2, ADRM1, TMEM47, TBX2, PRKAR2A, SPIRE1, INPP5F, EGFR, SNPH, TUBB, RBM8A, CTNND1, SLAIN2, CNKSR2, MIA2, SAP30BP, LARP1, FLNC, CDK17, ILKAP, ZKSCAN8, BRAF, GAREM1, SYTL1, OSBPL7, LIMA1, COBL, MED9, NUCLEOLIN, CTPS1, WDR44, PTPRD, ADGRB3, PRKCA, RPRD2, TBXA2R, CHCHD3, CCNK, STK25, CRK, SART1, PTPRC, RBM12B, PPIG, VAPB, PDS5A, DFFA, GYG2, CHMP6, DNAJC2, WDR11, EIF4G3, EIF4EBP1, IQSEC1, MED26, IFT43, NUCB1, KHSRP, LILRB1, MFAP1, STMN3, P2RX7, TRIM47, KDM5A, EEF1A1, DUSP28, CDH10, ZNF691, BBS10, FARP1, TRIM33, HRC, CLIP2, CHGA, TRAFD1, DOCK10, NAPA, IBTK, PTPRN2, VPS4A, TMPO, MYLK, TJP3, BAG3, REPS2, RALBP1, BACC1, MEAK7, CCDC22, AAAS, ARHGEF7, PTGFRN, RIN2, RSF1, HMOX2, NIBAN2, ETV6, IRF2BP1, ANKIB1, SASH1, HNRNPDL, PRUNE2, ZDHHC14, CCDC88C, RPUSD2, SCAF4, NONO, PGAM1, KIDINS220, AP3D1, KRTCAP3, AQP4, FBL, PBXIP1, MAST3, ZC3H14, BCL9L, EIF2AK3, KPNA3, SLC4A1AP, WNK1, H3C1, H1-5, ZFP3, MYCT1, NPEPPS, PAG1, RAB31, IMPA1, LMNA, RBM10, MAP4K2, MAP2K1, AHCTF1, CDK7, RPS3, SPAG9, SGTA, NKX2-2, TMSB4X, S100A9, RFTN2, ENSA, BNIP3L, CALU, COL4A2, BRPF3, SPRED2, AHSG, HIRIP3, GAP43, FAM53B, SMARCA2, H1-2, ABCC4, SPRY4, APPL1, BAG6, DDX24, ZC3H18, RPS27A, EZH2, SCAMP3, CLDN11, DNMT3A, APBB1IP, SLC2A1, TTC33, HEATR5B, OPALIN, PRKCG, CXADR, EPB41L3, PLEC, PROX1, FYB1, CAMKK1, ZCCHC8, TCEA1, RCC1, FGG, WFS1, CLU, SLC16A2, AGAP1, PPP1R12B, SF3A1, ATP5F1B, YY1AP1, MAP9, RABL6, TLE4, BSG, KLHL3, XRN2, CBY1, TRIM32, C1orf226, TUBB2A, NUFIP2, TRIM46, SORBS3, ZYX, OSBPL1A, SAAL1, AKAP10, PLG, LENG8, SIRPA, FOXA1, PSMD11, TPR, SYMPK, MTMR9, ST13, ARGLU1, BLTP1, ZNF462, MREG, SCML2, ARFGAP1, TP53I11, SAMD14, RPRD1B, EEF1D, PHKA2, NRBP2, NBEA, HS1BP3, TMEM94, MYO9B, PDPK1, TNFRSF21, VCPIP1, USP42, RIPOR1, SERBP1, KRI1, PTPN1, MAP6, SLC16A3, IFI16, ALDOC, ARAP3, DNPEP, CAMK2A, EHD3, ATP2B3, DACT3, AHNAK2, U2AF2, SCRT1, FLCN, ASAP2, BIN1, STXBP6, CEP152, CCDC86, ALDOA, RFFL, HSD17B4, STIM2, MYH14, TCOF1, KANK2, RCN1, ARHGAP23, XRCC1, REPS1, NFRKB, SIPA1, WDR7, KRT18, ARHGEF17, WIPF2, DNAJC6, TBC1D24, NOS1AP, SIRT2, TCEAL3, TTC28, RCAN3, BORCS5, TRAF2, TRAPPC12, SRFBP1, NLK, DCAF6, IRAG1, MLIP, PRRC2B, MICAL3, DNAJB2, CHD4, ORM1, GPSM3, S100A13, PDE4B, ZC2HC1A, ARHGEF12, SLC39A10, ZHX3, CCNYL1, ARHGAP21, PXN, TNS2, CD47, WWP2, GPI, PI4KB, ICA1L, ABLIM2, NFATC2, CCAR2, WAPL, SET, SMCR8, CRACDL, MAP2K4, SPRED1, GPR37L1, PSMA3, RPH3A, FAM193A, MAP3K3, WDR20, ZNF740, SYNRG, YY1, LZTS2, CLVS2, NFX1, YAP1, SALL3, TAGLN, GRB10, CCDC6, ASMTL, RALGAPB, TBC1D10B, ESS2, L1CAM, ITPR3, STK26, BRD3, PRKAB2, GNL3L, HARS1, NECTIN1, RPL18A, LUZP1, LIN54, DSN1, SOS1, C1QB, WHRN, STX4, TERF2, HCLS1, PTPRZ1, ANXA2, KSR1, NRCAM, PLEK, BOLA1, ABLIM1, MFF, RETREG3, CNTNAP1, LRRC8A, ARMCX3, CCT5, BAZ1A, CAMK2B, STK11, SIPA1L1, TMPRSS9, MAGOH, PWWP2A, PRRC2A, KRT17, PTTG2, FBLN1, GAS2L1, TUBB4A, TCEAL1, TOMM70, ZFYVE26, SDE2, RCOR1, ANK1, PRPF38B, SIPA1L2, GNG12, ACTBL2, TMCC2, FKBP10, HNRNPU, AJM1, TBC1D9B, OR4A5, SLCO2B1, NUP98, WDR33, ELAVL4, CNP, EEA1, SRSF10, STRIP1, UBE2J1, AMER1, DOK3, TFIP11, GLI3, EPS15, IRF2BP2, SLC35G2, PHLPP1, RAC3, NUP107, TOP2B, ANKRD17, ITPKB, SEPTIN6, SRCAP, MCMBP, EEF1B2, C1orf21, SPEN, VAPA, WDR70, SLMAP, CNDP2, GATC, RFTN1, ACTB, TRIP12, SMAD9, CENPC, PATL1, SUPT6H, TMF1, NHERF1, TOM1, ARHGAP35, RDX, SEPTIN11, BBX, CDK13, TFAP4, KAZN, SNRPD2, CAV2, FTH1, TRIM2, JPT1, IGF2BP1, DGKQ, CAPN5, DKC1, TERF2IP, GYS1, POLD3, GTPBP1, DOCK4, FOXK1, RALY, AIDA, AHNAK, GTF3C1, SAMSN1, RNF126, CC2D1A, SBF1, EPS8, RBBP8NL, CPT1A, HEXIM2, HNRNPM, SNX17, GORASP2, BEGAIN, PRKRA, PBX2, NDRG2, NF1, TRAPPC9, CPEB4, YIF1A, FUNDC2, NKTR, KLC1, ADNP, PCDH17, CCDC167, SP110, KMT2D, SOX10, CRMP1, C1orf198, TTYH2, CPPED1, STIM1, DCP1A, RASAL1, ROBO1, SND1, SH3KBP1, DNM2, RBM39, NCOR2, HSBP1, SRSF7, DDX21, TAF6, STMN1, SCYL2, CAVIN1, BCLAF3, UTP20, NDRG1, FAM117A, SNN, DDX54, TBCK, MSH6, MCM2, NCAM2, EIF3C, GDAP1, AKAP11, VAMP8, FN1, HMG20A, ARFGEF3, JUP, LAD1, PRKAR1A, DTNA, LRP1, FOXK2, COPE, PPP1R1B, OCIAD1, INTS1, FCHO2, RPL4, PIK3C2A, CBX3, NEFL, DCX, MAP7D1, GLUL, ADGRL1, GPATCH2L, ATP8A1, PPP1R18, KLC4, STK39, NMT1, EFNB3, R3HDM2, PFKM, HTATSF1, RAD9A, MPP2, PCLO, MTMR1, RAB44, TASOR2, JUNB, HNRNPAB, PLXDC2, RCSD1, SPEG, LRBA, AKT2, UCHL3, ENTPD3, NSF, NCOR1, LRWD1, DYNC1LI2, CETN2, STXBP1, MIGA2, FBXO4, C3, NKAP, MIOS, RRBP1, TRIM3, USP47, FLNA, PTPN11, ACIN1, NME2, ANK2, SRSF11, KIAA1549L, LIMK1, PAXX, SP100, BOD1L1, PLP1, IWS1, EPS15L1, ADD1, GSTA1, SYT15B, RALGPS2, SH3BP5L, CENPB, MINDY1, SLC2A13, NCAM1, MATR3, MTMR12, CORO7, PDAP1, RBM7, KAT7, PPFIA3, UFD1, MTFR1L, TUBB4B, PPP1R14A, NAMPT, ELMO1, RRP36, CDC42EP1, FBXO42, FAM169A, DDX42, BCKDK, MIA3, RAP1GAP, APC, MCM6, SACS, ATP13A3, RNPC3, BRSK1, NEFH, SEPTIN7, ZNF655, OSTM1, TNR, LDHB, LPIN2, RSRC2, DYNC1LI1, SACK1G, NELFE, CHAF1B, PCYT1A, KRT7, PCDH1, MIDEAS, CCDC92, BICRA, NLGN3, NIPBL, SPTBN2, LRCH4, EPN1, CSTF2, TIMM8A, NUP88, ITPR1, OSBP, PKM, APRT, CSTF3, PPP3CA, HNRNPD, SGTB, ARFGAP2, CLTA, WASHC2A, LARP7, USP24, TOMM34, PLCL1, NES, ESYT1, CSDC2, KCTD3, GMPS, ANLN, INPP5D, APLP2, PTPRA, FGB, STMN4, CLMN, SNRNP70, THOC5, FAM219A, FMNL1, KIF1C, VAMP3, FNBP1, SUZ12, SLC1A3, MICALL2, BAZ2A, LAMB3, PSEN2, TNK1, TPI1, EXOC4, LGALSL, CIT, RHBDD1, SRRT, HSPB8, GOLIM4, CDK2, SYN3, ALB, BSN, SLC4A1, HSPA12A, KNG1, PUM2, EEPD1, NOP56, PPP1R9A, MAP2K2, STXBP5, NHSL3, KRT8, MAPK4, VPS26B, BPNT2, PPA2, EVI2B, MEF2D, TNIK, RPS27, ELF4, EI24, BPTF, ZNHIT6, PRCC, TMEM132E, PRKAB1, CAMK2D, TPX2, PLEKHA6, HSP90AB1, USP15, FAM171A1, MIIP, TMEM131, HNRNPK, NUMA1, NME3, ILF3, SLC7A6OS, FIP1L1, ARHGDIA, ATP1A2, TTLL12, ATP6V0D1, OSBPL6, GRIP1, CTNNA2, NUDCD3, POGZ, PLEKHA7, ACACA, OGFR, CSRP1, NRBP1, SLU7, SUMO1, SEC14L2, SNAPIN, SSH3, RUNX1, LSM14A, TRA2B, STARD3NL, SH2D5, MYO6, DTNBP1, CEP43, UBE2D1, MMP24OS, CKB, CRKL, RUFY3, MTCL1, SOWAHB, ATP1A3, SUPT16H, KIAA0753, MLF2, ESYT2, TFEB, EPB41L2, MIEF1, VCAN, HNRNPA1L2, MVP, DNM3, IL10RB, PIEZO1, PRR12, APOA2, TRIM24, ABCF1, PHYHIP, GIT2, ZHX1, ZBTB21, RBM23, VAMP4, MDN1, MAPT, SLC66A2, LGALS3BP, UBE2O, ARHGEF2, SMARCA4, DAB2IP, TEX264, CHMP2A, KPNA1, PRPF38A, KIFC1, NUCKS1, ATP6AP1, RFX5, MISP3, SYNE1, SLC20A2, SLC9A1, DPYSL3, RPL12, PPP1R9B, CACNB4, SFT2D2, PRKCE, MAPK3, SPOCK2, ERF, PROSER2, SEC24B, ZNF326, KPNB1, CCDC88A, SUGCT, TFDP1, SYT4, CNOT12, CDC42BPB, DCLK1, SPECC1, RGPD3, SSBP2, EIF3J, H1-4, S1PR5, RABGEF1, SOX8, CLN6, RBM34, USP14, SORBS2, MCRS1, MXRA7, CSNK1E, CLASP1, AKAP13, DNAJC7, PDLIM4, CASKIN1, ACTA2, PBDC1, IRF2BPL, CAPZB, NAB2, COBLL1, ACLY, CCZ1B, PDIA6, FMNL2, TRAF4, ITGA3, CEND1, ZNF441, RASGRF1, PLPP3, ZNF397, CROCC, MAPK1IP1L, C11orf96, EVL, DTX3L, ATP2B2, F3, WDR13, DNPH1, AKAP6, NCF2, ATG9A, ITGA5, KIF1A, SCG5, PCNT, SVIP, DOCK6, RNF213, PABPC1L2A, DHX16, SHANK3, ZRANB2, PTDSS2, KATNIP, CHORDC1, CHAMP1, CTNNA1, ANAPC1, IVNS1ABP, PURB, WRNIP1, MYO18A, HDGFL2, CBL, BCAS3, ACSS2, DPM1, EDC4, REEP5, PPIP5K2, GIT1, BCL2L13, FUBP3, MARCKS, NECTIN2, SCEL, RAD23B, LEMD2, DNM1, MAP4K3, NAV1, RAPGEF1, ATL1, ABI1, SF3B2, STOML2, HERC2, NUP50, FOXJ3, ANKRD34A, AFF4, RPTOR, THRAP3, USP5, PHRF1, H1-3, IQSEC2, WDR59, COL1A1, TBC1D2B, ARVCF, TPM3, HUWE1, PUS1, ARID3A, SMARCC2, ZNF512B, YTHDC1, CDK11B, SNW1, RASAL3, EPS8L2, SNAP91, BRMS1L, LRRFIP2, PI4KA, RANBP2, CEP170B, MVB12B, PTPN2, AFDN, FAM110B, ZNF521, ERCC6, MAVS, GP1BB, SAMD4A, TCF7L2, SP140L, AIF1, ARHGEF40, LMO7, PIGR, KIF21A, GPHN, DYNC1I2, CACNA1E, HP1BP3, ABCA2, C2CD5, PDLIM2, QKI, DCPS, RAPGEF2, ARHGEF11, FBXL20, USP9X, SELENON, RPLP1, BRF1, TSC22D4, PHF14, CDH9, PALM2AKAP2, THUMPD1, FNTA, GPALPP1, CHL1, NELFA, ENO1, LAS1L, CHD9, CTIF, SLC4A3, ADAM22, RAB11FIP5, KCNC2, PGM2L1, SUB1, CASKIN2, LBR, ADA, CCDC82, SYNPO2, ERCC5, RBPJ, BCLAF1, DCLK2, ARHGEF26, MCM3, CAMSAP3, SLTM, VPS13D, TLN1, PHLDA3, MALT1, HMGXB4, BUB1B, WNK2, CKAP4, RAI14, PLXNC1, DCUN1D5, STX1B, MLC1, CAMK4, C9orf78, NAGK, AP2M1, ANTXR1, STMN2, MFSD6, NEBL, KCNJ9, HCN2, DHX57, RBBP8, FNBP1L, RAB4B, RILPL1, CMPK1, PRPF40A, PABPN1, HMGA1, PAK5, GPRIN1, KANK1, TIAM1, CEP68, RTN4, CBARP, PDCD4, NOLC1, PRKCQ, SURF6, ANP32B, CCR1, ZC3HC1, FLNB, ZNF106, HSPB1, FOSL2, PJA2, PSMD1, FMN2, SKP1, MAST4, LINGO1, PLEKHG1, PRPF3, VTN, CADM4, OSTF1, KLF13, KIAA0513, PSD3, PSMD3, ADCY2, RAP1GDS1, COL19A1, SYNGAP1, MUC1, LARP4B, MKI67, ERBB2, WARS1, PPHLN1, DGCR8, NEURL4, WAC, EHBP1, ERRFI1, PAICS, HNRNPUL2, AP3B1, AFAP1, ARHGEF16, PLCL2, HBD, HDAC2, CDH4, RNF20, SMOC2, CRYAB, MTX3, HNRNPH1, RPS6KC1, FLG, MAP2, TAGLN2, CD276, TRIO, L3MBTL3, MED24, PARD3B, TTC7B, HSF1, TTC7A, ZFR, SZRD1, FNIP1, RNF180, MAPK14, PA2G4, AUTS2, PEBP1, SMAD2, AGAP2, YIPF6, CD81, COPA, NHS, SERPINC1, APC2, PNPO, EIF4G1, PPP1R7, CERS4, ZZEF1, SCAF8, KDM7A, CDC5L, DEF8, MAPK10, PSIP1, SEPTIN8, TAOK1, RBBP6, ANKRD13D, NOC2L, PRRC2C, KRT4, RPLP0, RAB3GAP2, ICE1, GRM5, FAM234A, CRTC3, NCBP3, RALGAPA1, SRC, HBG1, TPMT, ZNF687, APBB1, SRSF5, OXR1, STK11IP, IFIT1, CAMK2G, PIP5K1A, CCDC124, YRDC, RBM5, DENND1A, BAIAP3, CD2BP2, PUM1, MDC1, SON, TJAP1, SEC61A1, ASAP1, CDK10, BLTP3B, NFIA, PARD3, RNPEP, PAFAH1B2, GSK3A, BIN2, DVL3, MTMR7, MDP1, PLCD3, DAG1, DLG1, SLC20A1, GFAP, ARHGAP1, SLC44A1, PLA2G4A, CAPS, CIC, CHIC1, RRM2, MAPRE3, CTTN, EFS, NPTX1, SORBS1, KBTBD11, SHANK1, TTYH1, CTNNB1, STK10, SLC43A2, ADD3, GOLM1, DOCK2, PDS5B, SPTB, MAP4, SRCIN1, STEAP3, SRRM1, TAGAP, GARNL3, CRACD, SIRT1, WDR43, VPS4B, GPRC5A, MYL12A, WIPF3, UBAC1, TMEM115, ARHGAP39, TJP1, EIF4ENIF1, PSAT1, SNX1, CST3, ATP6V1H, TYRO3, TES, HDLBP, VDAC2

Column: ADVS-12-2410142-s004.xlsx-Proteomic_results_LFQ-Gene_name
Genes (929): FASN, C1QC, VAT1, IGF2, F2, MASP2, SLC8A2, RAB1A, L1CAM, ALDOA, FABP5, QPCT, PM20D1, BCHE, STX1B, HSPA1A, GLIPR2, PSMB2, APOC3, SPINK5, PSMA4, BLVRB, RNASET2, PSMB4, PLXDC2, ACTN1, SPTA1, IDH3A, PON3, PRG2, KTN1, FCN3, NUTF2, PRAP1, QDPR, FCN2, HNRNPM, IQGAP1, LGALS3BP, PKM, DKK3, CPB2, TCN2, COL5A1, CTSZ, CR2, CTSC, ART3, HBG1, RPL12, PMEL, GCN1, ADA2, CFL1, UBE2V1, NOTCH1, S100A8, ECM1, HSPG2, CA2, DHX9, ALB, ITIH2, SAA1, CP, MDH1, KRT16, MYH7, B4GAT1, EPRS1, IL6ST, YWHAQ, ANK1, CAMP, CTSB, H2BC12, HSPD1, RETN, IGFBP5, HMGB1, TIMP1, GAPDH, PPBP, ALDOC, PTPRG, IGFALS, CFHR3, SOD1, THBS1, PZP, SERPINA7, AMY2A, CALML5, GAS6, APOE, VSIG4, HSPA8, NSF, ASL, FGB, SEMA7A, SPP1, CDH1, NEO1, KIT, APOF, LCN2, FAP, ACTA2, FCRL5, FLG, CES1, TALDO1, FCGR3B, RPL37A, NME2, H4C1, PFKP, B2M, VCL, APCS, CD48, PVR, HMCN1, FLG2, HLA-B, RPL9, COPA, PIK3IP1, HSPA4, MRC1, AARS1, VCP, ENO2, LAMB1, LDHB, PODXL, FABP1, SERPINA10, ODF1, TGOLN2, RBP4, MINPP1, MCM6, TTN, GSS, HEG1, PSMA5, ICOSLG, MANBA, CD93, DSG2, EEF2, HMCN2, SERPINA11, HNRNPA3, GOT1, CDSN, CCT3, SECTM1, CNTN3, OSMR, C4BPA, CFI, PPP2R1A, HNRNPK, EXTL2, PAM, ALDH1A1, PLA2G7, LAMC1, SERPING1, PROS1, ATP5F1A, F13A1, PPIC, PDIA4, GPI, OLA1, IPO5, CSF1R, CALR, MEGF8, ENG, COL18A1, HPD, PTPRC, PEAR1, GNPTG, LCAT, VAMP2, PIGR, CRP, ERP44, TMSB10, FSD1, CRISP3, IL13RA1, BASP1, PTPRS, KPRP, PI3, IL1RAP, CA1, INHBE, HRNR, CSRP1, SCAMP1, AMY1B, SERPINA3, HACD4, PEBP1, LILRB5, PSMA3, LTA4H, LRG1, RPS12, APOL1, EFEMP1, ATP5F1B, IGDCC4, RPS3, ANPEP, CPA1, SERPINA5, PF4, APOD, MDH2, APOB, OLFML3, C4B, TPI1, CFHR5, DUSP11, MEGF9, DPEP2, PFN1, HBD, FBLN5, MGP, SAA2, PSMC4, F7, HEXB, LAMA1, EIF5A, G6PD, SLC1A2, ENTPD5, IGF2R, PLXNB2, ITIH3, NCAM1, CLEC3B, APOA1, ICAM1, SPTAN1, PLG, IDH1, APOC1, CPQ, CNTN1, APP, LILRB2, GOT2, C3, F10, APOA4, CACNA2D1, CAPN1, EXT1, RNASE1, UMOD, UTP25, EXT2, LGALS1, VWF, PSMA2, ADH1A, AHSG, UGP2, ACTR3, KRT1, HABP2, APOM, MATR3, ROBO4, FGFBP2, MAT2A, ADGRF5, CFHR2, LCMT1, GP1BA, MET, RPS27A, SPARCL1, TXN, CHI3L1, ARHGDIB, SPINK1, NECTIN1, TIMP2, UBA1, TGFBR3, TKT, COMP, MSLN, RPS7, HLA-A, HNRNPA1, F8, AXL, CSPG4, CST6, DEFA1, TUBB, NPC2, KRT2, FSCN1, DPP4, SERPINC1, ATP2A2, NTRK2, MMP9, VASN, IDS, HYOU1, OMD, CLSTN1, ANTXR2, TRHDE, FBN1, LILRA2, SERPIND1, TUBA1A, S100A11, PRSS3, CFHR1, PLXNB1, MRC2, INHBC, TOPORS, VDAC1, TFPI, NUP155, FBLN2, AK1, FH, CD84, HSP90AB1, DAG1, CAST, TMSB4X, CTSA, ADGRG6, PFKM, ORM2, APMAP, NOTCH2, ALCAM, ARHGDIA, MYH9, PGAM1, C8G, ADAMTSL4, CTBS, FBP1, QSOX1, UQCRC1, CHGA, ANXA2, CDC42BPB, DEFB1, PTPRJ, NME1, CADM1, KRT14, PRCC, SPARC, BCAM, UBE2N, RIDA, CD58, ACTN4, ANG, C2, C9, IGFBP7, KRT17, FGA, PTMA, CETP, GPX3, VCAN, KLKB1, PRDX6, ABI3BP, HP, PIP, POMGNT1, HBB, MB, KRT18, HNRNPH1, LAMB2, PGD, DHX38, TREML1, IL1R2, LYVE1, PECAM1, H2AC4, SPP2, SHH, IGFBP3, C8A, S100A4, IMPDH2, CFD, SNCA, AZGP1, CFH, SPRR1B, SRGN, PTGDS, KCTD12, SERPINB1, LPA, S100A6, GUCA2A, LRPPRC, THBS4, LDLR, PSMB3, SDHA, HSP90B1, ITIH1, FCGRT, ESAM, APOC2, PKHD1L1, AQR, C1QA, PRKDC, YWHAZ, SNED1, MARCO, RAB10, SHBG, BNC2, LCP1, PHB1, PCSK9, PPIA, VDAC3, IHH, RARRES2, FSTL1, ACTBL2, PSMB7, LRRFIP1, MFAP4, C1QB, GDI2, BANF1, CBLN1, LYZ, FLNC, BHMT, AGT, HSPA9, NPM1, CD72, OLFM1, PSMB8, CBLN4, ACTB, TNC, ISLR, VIM, CALM1, HPX, FUCA2, PRG4, GANAB, NEGR1, PCBP2, CRYZ, EEF1A1, INA, MUC5B, ALAD, AKR1B1, NHERF1, PTPA, TAGLN2, C5, REG1A, ADAMDEC1, MYLK3, NACA, ANXA6, CKMT1A, GPLD1, CST3, LSAMP, RTN4RL2, B4GALT1, CSTA, FLNB, MAN2A1, AMBP, JCHAIN, TUBB4A, APOA5, GOLM1, ANXA7, SCGB3A1, CDH5, PRDX1, IGFBP4, SEMA4B, CLTC, BPTF, GC, FLNA, GFPT1, MANSC1, CUL1, KRT9, PTPRZ1, TTR, PI16, NRCAM, COL15A1, ENO3, CRHBP, ICAM2, CEP290, HNRNPC, RPL17, GPT, ZG16, ACE, VNN1, FN1, PCOLCE, PDGFRB, STOML2, SERPINA4, KRT6A, LILRA3, PEPD, B3GNT8, DNM1, LMAN1, GSTP1, ORM1, HRG, LDHA, SUSD5, KLK6, GHR, FLOT1, CLU, CEACAM1, NRP2, SOD3, ECI1, KDR, NOMO3, PTX3, ADIPOQ, NCAM2, FTL, ATF6, ITM2B, FERMT3, C1R, TCN1, CRTAC1, MAN1A1, LGALS3, GPR179, CPS1, TPM4, LTBP1, HNRNPAB, FETUB, SERPINA1, ATRN, CCDC126, FGL1, DCD, CTSD, PRDX2, GNB1, MYH2, PGM1, ACAN, TXNRD1, MMP2, MEGF10, HSPA5, TNN, PPP3R1, TIE1, CAMK2B, PLP1, C4A, SVEP1, SLC34A3, PDCD1LG2, ALDOB, HPR, PROC, CANX, MACROH2A1, FCGBP, CPLX1, SERPINH1, CD59, PNP, NEFM, AHSP, SERPINF2, COL6A3, MTPN, VTN, PRNP, APOH, DSC1, XRCC6, CKM, C1S, CCT2, GSN, ALPL, CCL18, DPYSL2, LRP1, BTD, TNXB, SERPINE1, DSC3, IL6R, PMP2, MMRN1, PTGR1, CAP1, ERAP2, PSMA1, WARS1, HSP90AA1, BPGM, ITGA2, ICAM3, CORO1A, COL11A2, OAF, A1BG, COL3A1, ITLN1, PRCP, FCN1, P4HB, TGFBI, SERPINF1, F9, YWHAE, FCMR, IGFBP1, HPRT1, TLN1, F11, OIT3, EPHA1, ACTG1, COLEC10, RPLP1, PGLYRP2, NRP1, ASGR2, S100A9, EPHA4, MMRN2, C6, RELN, CPN1, BPIFB1, KNG1, PSMA6, F12, SELL, C4BPB, CCT5, WDR1, CAND1, CD5L, ADGRG2, MYRF, ANXA1, RAN, DSG1, KRT8, FAM3C, LMAN2, APOA2, CDH13, MOGAT2, GDI1, SAA4, ATP1A3, NOTCH3, ARF3, HNRNPA0, NID1, NIF3L1, SYN1, SPON1, TUBA1C, RECK, C1RL, IGF1, CD44, CDHR2, ETFA, JUP, ANGPTL6, FGFR1, SFTPB, ATP6V1C1, PCBP1, ANTXR1, A2M, SLC3A2, FUCA1, ENO1, DSP, DIABLO, SDC1, SH3BGRL3, C8B, TCP1, ADAMTS13, FLT4, MPO, SBSN, YWHAG, UCK1, PON1, MIF, APOC4, CD109, FKBP1A, ITGA5, LAMP1, CD14, C1orf56, ENPEP, CFB, EIF3F, ATP6V1A, PGK1, CCT6A, ZG16B, PTPRF, ATP1A2, YWHAB, ESYT1, CCL14, IGFBP6, PCDH1, PTPRM, COL6A1, CS, LMNB1, SIRPA, FBLN1, BST1, PTPRB, VCAM1, ITIH4, ENPP2, TSKU, GRN, PPA1, FGR, TF, SELENOP, MSN, DPM3, XPNPEP2, MST1, ITGB2, CPN2, EFTUD2, PRSS1, FCGR3A, PGLYRP1, SELENBP1, KRT78, KRT72, PARK7, SLC4A1, CHAD, STXBP1, DLAT, KRT5, CCT7, CD163, CTSS, PRSS2, PROCR, TGFB1, RBBP7, CCT4, LTF, PRKCSH, RNASE4, LUM, COL11A1, ACO2, NAGPA, ADAMTSL2, SLC38A10, IGLL5, HSPB1, KRT10, CALU, CKB, STAB1, PLTP, PHGDH, ABAT, CCT8, NTM, VDAC2, FAM20C, CNTN4, GP5, CCL15, COL1A1, CBX1, PSMA7, CFP, LAMA2, CDH2, SSC5D, TUBA4A, CPNE9, CHL1, MASP1, ROBO1, CAT, COLEC11, PTPRK, ADH4, PNLIP, HNRNPF, SLC25A5, NAGLU, C7, PDIA3, POSTN, RBM28, FAH, ATP6V1B2, HNRNPA2B1, ENDOD1, SERPINA6, TFRC, MERTK, OSCAR, CFHR4, GGH, PCYOX1, AOC3, PTGES3, CD34, PSMB1, ESD, ADGRL4, CDA, EFEMP2, KPNB1, TUFM, PYGM, PRPF8, IL18BP, DBH, PROZ, F13B, PEBP4, H6PD, HGFAC, MBL2, TUBB3, PPIB, GSR, GSTO1, MCAM, ITGB1, RNH1, LIPC, ANGPTL3, IGFBP2, ERAP1, B3GNT2, S100A12, CNDP1, GLRX, CTSG, COL1A2, LBP, LAMP2, PLXND1, HNRNPU, U2AF2, CDHR5, SFTPA2, PRL, CTSF, AFM, FGG, S100A7, PF4V1, ASS1, F5
